Paper: PMC11312734
Gene lists read by software from the paper's tables and supplementary files (Rummagene). Names were converted to human gene symbols, whatever the organism studied; row order is not kept.

Column: ijms-25-08464.nxml-Table_4-Genes
Genes (5): MT-CYB MT-ND2 MT-ND3 MT-ND5 MT-ND6
